Gene lists read by software from the paper's tables and supplementary files (Rummagene). Names were converted to human gene symbols, whatever the organism studied; row order is not kept.

Genes (1325): NHLH1 C20orf141 RFX6 SLC35F5 OR6B3 SERPINB10 SRSF4 COMT CACNG3 ITGAV PPP2R5B TXNRD3 PTDSS1 COX7C S100PBP ZNF284 PPP1R9B PRKX CLEC4D MOV10 SLC9D1 SYDE1 SCN2A S1PR2 CLUL1 APP SPNS1 COX4I1 RAMAC UBLCP1 INPP5A SMARCA4 NABP1 HOATZ ARHGAP28 FPR2 TRNAU1AP PLXND1 MAJIN FBXO27 DCAF4L1 ZNF287 ALDH4A1 TMEM74 MYO1D ARFIP1 SNX18 OR4K5 ZNF33B HPX ZNF503 GABRG1 DUSP1 PIEZO2 CNDP2 KIF12 ZNF155 MYH1 IL31RA TNS3 KRTAP10-2 RWDD2A ZNF146 SLC6A11 GSDMB FRAS1 ARPC4 GSTO2 TENT5B OR51E1 TERB1 TRPV2 ADCY8 CDKL2 CAPN6 SON OR8U3 HBA2 UBQLN1 MOSPD3 PIK3C2A EPB41 RBBP7 LRRC30 CCDC175 CCNG2 AHSP ITM2A C6orf163 CCDC69 ATF2 ADGRD2 NIN ATP11C DROSHA ATP8B2 POTEF CEP290 NR1H4 VRTN MED4 LRRC19 CYP2E1 ZNF106 ZNF608 SERPINB5 ZNF677 DNAH5 PPP3CA NBAS LILRB2 SH2B3 MTAP PPP4R3C SERPINE2 SKIC8 TMEM50B MYH2 HAP1 SHC3 MYBPC3 TTC38 PDLIM3 PLD6 CEACAM3 BBS10 PMM2 C15orf40 G3BP2 MECR RPL11 DPYSL5 ZNF223 POU3F1 MPRIP GPHA2 SDC3 MT4 SRSF11 TMEM72 ITSN1 OSBPL8 SYNJ2 C16orf46 MRPL41 KRT20 TMEM200B ZNF25 SLC22A5 POLD2 ANK2 SERTM1 TCERG1L IFNK OR7A10 UTP20 HEATR5A ZNF615 GRIP1 HMSD FBXL7 CEP43 ITGA2 NOL10 ZNF280B SCP2D1 SPEF1 PYDC1 SCFD2 OR5H2 IMMT CLSTN2 COL14A1 HEXIM1 TAF7L APOC4 ZNF691 ASB5 SLC2A7 NEK9 PCNX2 ORMDL3 XKR3 COLGALT1 FSTL4 ECEL1 LAMB1 ARMH3 GBP3 BBOF1 MRPL35 UBE4A TUBGCP6 IPO7 CMAS TEX264 SV2B CSAD NEU4 DNAH7 TSEN34 THUMPD2 GSTO1 COG5 H2AC25 BGN DUSP16 CST2 PLEKHO2 BNIP5 PHIP TRIM23 SCUBE2 IFNLR1 TEX35 SSX2IP C16orf90 CYLD JMJD8 OR5K2 ANKRD27 NOA1 IRGC MRTFB HCFC1R1 SRM SNAPC3 NAT1 CD19 WDFY1 LAG3 FHDC1 ODAD4 NUDT22 ZNF326 NLRP12 TPO ARHGAP12 C10orf62 HIPK2 TTLL4 PLCXD3 FAM161B UQCRB ALDH6A1 FAM107A SYPL2 DHX37 ADISSP AEBP1 LGI1 LILRA3 ZIC4 DISP1 TMEM38A TIMM17A ST7 NECTIN1 SLIT2 LRRC47 CYB561D1 NHS TFR2 LRTM1 DDX6 SDCBP NEK7 CTTN ZNF142 GCK ATP1A1 SSH1 TSEN54 LRRC75A BICDL1 LILRB3 PSMB5 MED28 SLC39A9 IMMP2L TMEM256 OR4C46 C2CD4C FLVCR2 AVPR1B ZIC1 A4GALT ZNF410 DCK CERS3 MOB3C TMEM208 CNNM2 POLE3 LMO4 TRMU KDM4C TSPAN5 NAA25 PYCARD PHF11 OR51D1 LDB3 SGSM2 UBE2J2 SEC61A1 KARS1 HBQ1 SSPN CHST5 SRRM2 DONSON OR5K1 SLC11A2 BSPRY HERPUD2 L3HYPDH HEPACAM2 AHRR PLAC8 VPS13D CENPB RHOU RNASE10 MANEA MCF2L D2HGDH HS3ST2 KRTAP23-1 MASP2 GLT6D1 CCNB1IP1 CCT6B MECOM IRX6 RGS17 ADAT1 DYNC1LI2 MANF OR1E1 RAB4A GXYLT2 MAP7D3 DBF4B CCSAP CLASP1 CLDN9 RAB2A CERS2 STOM NFASC COPS8 MMAA NPRL2 AKR1E2 SCFD1 FER TUBA1C ABAT VWA7 WNT2B RNF150 CORO1C PSEN1 MALT1 ACCSL ANK3 GABRA2 A1CF ZNF222 PARVB OR4L1 ZSCAN1 KRTAP26-1 DNAAF4 LRRN3 SNN B3GNT3 ZNF805 GABARAPL2 PTCD3 SPIN3 FAM110D NLN FOXA1 UROC1 COL24A1 FRAT2 CST3 SAMD9L EPCIP THOC6 CLEC17A BTG4 HBA1 RBM15B FAM24B RPUSD3 CLDND1 WDR90 SLCO1B3 ADAMTS17 POFUT1 DTX4 IARS2 TMED10 COQ6 RNPEP STIP1 FAM135B CNOT4 AGPS ZNFX1 WHRN ALCAM HDHD3 NFATC2IP STC2 ZFAND3 TYRO3 ZNF616 GGTLC1 STK17B SLC7A10 KRT10 SLC22A4 POLR1A EMILIN1 ZUP1 LRRC57 EML2 ANGPTL7 ATXN2 HKDC1 G2E3 DNAJC7 FBXL8 FERMT3 SSBP2 ARHGAP19 AGL PLD1 NAE1 ANAPC4 TTC4 CCDC141 RGS11 KRTAP13-2 KIF11 BRDT BORCS7 ZNF230 CYP27A1 TRIM8 ESPNL SPATA31E1 YWHAE PTHLH ZNF664 LHFPL3 TNFRSF13C HACE1 MCOLN3 PTPN13 ARHGAP33 PAG1 OPLAH FCN1 GPR22 PRIM2 FNDC5 POLR2E ADGRG4 CELF1 RAF1 FHIT MN1 GK3 TMT1A SLC6A6 AOPEP SEMA3B ADAT2 UGT1A9 INKA2 RUFY3 OR8H2 L3MBTL3 KYAT3 LRP1B LBR RAC2 GBP1 MPO CCR8 ADTRP LYSMD4 CRYAA C3orf22 GPM6A BCAP29 LILRA6 GPX4 IL12B RAB35 CALB1 MAPRE1 KIAA1210 APOC2 EXT1 NRG1 NUAK2 OPN4 ATXN7L2 PRSS36 NR0B2 SNAP23 RUVBL1 COG3 OTULINL SIGLEC14 CHRM5 PNRC2 TLCD5 GSDMA ERC1 GSTM3 CNTN4 LY6G6D XYLT1 NUP160 PDK3 MCF2L2 MPIG6B ODAD2 LYRM4 GOLM1 EPB41L4B HENMT1 FSTL5 ACTMAP METTL16 ATP6V0E2 CSF3 ALPL CCNG1 AMBP ABHD1 SEC22A CST5 WT1 ARHGEF12 RHBDL1 CADM2 ZNF473 VENTX PPP1R14B FBXO44 MTOR TTC39B TOMM40 FAM241B UBTD1 HSF4 OR13A1 ZNF225 MOB1B KRABD5 REEP1 RAPSN GPR135 MYO1E PRKAR2B CRYZL1 IFNGR2 GSTM2 COL27A1 TMTC3 SCN3B CBX7 SLC8B1 FCRLA ZFP1 MAPKAPK5 MORN3 HDAC4 ATP2A1 ATP5MC3 BLMH CNTN2 LAP3 ZNF652 ANKS1A TRAPPC13 RNF25 CGREF1 SMPDL3B RPE65 ZNF491 OR4C6 CLK4 HORMAD1 CSRNP3 PEX19 TRPV4 CST1 WSCD1 ITM2C SIGLEC16 ZNF429 TAF12 CSNK1A1 CHST13 FPR1 CBLL2 CCDC89 ZNF224 GRAMD1B MTPN SLC7A5 TCP11 TRARG1 CLTA MIPOL1 CAB39L FUS CTAGE1 CDC25B SPIN2B ALS2CL CIDEC DSTYK OR4N2 LUC7L PAX9 SETDB2 ZFP14 CD109 CAPN11 CASKIN2 CASQ1 STAG1 NKX6-2 CST9 DCSTAMP KRT19 SNRPA KIAA1217 DUS4L OR52B6 USP12 TMEM98 OR3A1 ELMO2 SMIM19 NIFK TTC22 TNFRSF8 TMCC2 LIN28B PTPN11 CAPZA1 ASXL2 SERTAD2 ADARB2 LSR NUDC ZNF843 STK36 ZAP70 KRTAP24-1 PLEKHG4B SCNN1D LAYN GDAP1 CLIC5 COX5B ODAPH SLC6A5 EFR3A RPA2 ERP29 GTSE1 MAGEB10 DSCAM GPR50 MYO7A PGR HBP1 ZBBX IL1RAPL1 LLGL2 RHOC TMEM116 FNDC7 RPL22L1 HSPB8 TPST1 LIX1 KLHL13 GRM2 LGI4 DECR1 GSTM5 FAM184B ARL1 OR7A17 POLR2H ACBD4 TAF13 STAC RAB8A ST8SIA6 ATP2B2 PSMA5 ZNF267 VPS4B SBNO2 SPI1 ICA1 F7 CLDN6 DNAI3 UGT2B10 TRIM17 TFCP2 CCDC12 DNAJC28 MPP3 TMEM181 CYP4F2 MRPS2 AP3B2 INTS1 FAXDC2 ZMYND10 MAP2 LY6E NEXN DENND6B PRKCQ ADGRG5 FAM234A COL9A1 ZFP37 INSIG1 TMEM81 THOC2 TNFRSF10B SHOC2 OOSP2 RWDD2B CHIA NKX6-1 NAV2 ZNF135 CCT8 MDH2 AIG1 CCDC43 TAF11 RBM25 TSPEAR RIPK3 LAT ABR MAPRE3 OTOGL MEIS3 ZRSR2 KLHL36 ILKAP ZNF613 HSPA9 ENTPD5 LRRC4B NWD2 PLCB3 H2BC26 THSD7A KCNE1 BHLHA9 FTO RGS9 LSMEM2 TRIM6 ATP13A4 AMH RRP9 DCX HTR4 SH3BP5 CDPF1 TUBA4B F10 EMC7 ITGAM ARID5A CPEB1 ITGA2B ARHGEF10 EXOSC1 PIK3CG LRRC7 EXOSC10 C6orf118 ACAA1 PLRG1 PCCB LIN28A UTP25 ZNF500 KMT2A PLCD4 RHEX PAPOLG LIN52 PSIP1 RBMX2 BLVRB GIPC3 OR6B2 NEBL FAM187B TIMM9 RLIG1 TMEM214 MYOM3 FUCA2 QTGAL BICDL2 TP53I13 OSBPL11 CCDC190 LAT2 SLC31A2 DNAJC4 TMEM132B RPAP1 AMD1 TXLNG EIF4G1 TTC5 KCNIP2 H3-4 ZNF254 MYL12A ADCK5 GABRD CNOT9 IL22RA1 GADD45G ARHGAP6 EMC8 GPATCH8 TIGAR CTDSP1 PRG3 GPRIN1 FCRLB ZPBP KRCC1 STXBP6 NT5C2 ZFP82 ASAH2B PLSCR3 DNMBP TIGD4 KIF18B SLC6A15 SLC25A38 AKNA TRIM72 LHFPL1 EPHB1 LHFPL4 EPHB2 CCT5 NOPCHAP1 CCNH HEATR6 AQP4 TNK1 CYB5R1 CHRNA10 RELB ZDHHC17 CFAP47 CLPTM1 SF3A2 HMGXB3 ARL11 FAM171A2 DRC11L TEPSIN AMIGO1 VPS50 HECTD4 UBE2W CCBE1 UBE2T FKBP2 NFYB WDPCP PDIA5 DDX59 KRT15 SSR1 CACNA1H ADCY5 CYP2S1 SFXN2 ATP5MG FOXD3 TSPAN9 OR2AP1 GSDME RHOT2 ITGAD SMIM7 ORAI1 BCS1L RXYLT1 ZNF440 SMIM8 ST7L GRAP DDX20 MFF FHL1 FBXO5 MTERF3 LILRA5 SHISA3 LRRTM4 WWC1 CNR1 SPESP1 IGFBP4 KRTAP27-1 TGFA MNT KHK RNF187 WNT11 RECK SOWAHC ASB10 B3GNT6 MME TNFSF4 PPARD DENND4C CNP VWC2 EYA1 LRRC32 FHOD1 PTGR2 SKI MMP25 KPNA5 OR5F1 DAB2IP USP16 KLHL10 TXNDC11 ARHGEF1 ZMIZ1 KRT12 MCF2 ANKRD11 GREM1 ERH STX2 VRK3 ANOS1 MED13L DCUN1D2 ARNT DUSP22 CMTM8 LCP2 OLFM1 RPS14 SETDB1 CSRP2 CDADC1 DYNC1I1 ZNF383 TMPRSS15 GRN NHSL3 HSPB1 RFXAP MUC6 CYP17A1 PJA2 ANKRD36B JSRP1 IFNW1 APOBEC3H CPAMD8 ITPKC KRT36 KRT27 FAM174C SORT1 TRPT1 ANXA9 MDH1 RORB SNURF CDR2 ZNF862 TBC1D10A ACER3 RPL8 CST4 GOLPH3L GPATCH3 RBMXL1 VEGFB ATP8A1 SLC2A14 IFNB1 RGS4 AGBL5 YAE1 GPR15 PEA15 GCSH C1orf162 PPP2R2C CLDN8 HAUS2 SMARCD3 DCAF8 TMPRSS11B STOX2 SLC44A3 PAPLN PGCKA1 ZNF483 WWC3 SLC39A10 TRAPPC10 FNDC3A TMEM54 POLR2B ACSL1 HEXIM2 KHDRBS1 CACNG7 RSPH4A TMIE BBS9 ETF1 TMEM186 ANKRD36 ZNF830 GATA2 RBMX RBBP5 MRPL44 SLC4A10 DCAF1 PRDM5 MAFK PLCG2 COG2 FAM78B GART IRAK1BP1 LRRC27 SLC15A1 CLEC3A CD93 THEMIS2 PKDREJ MYADM RGMB RAD54L2 BMPR1B UHRF1 SRSF10 ACAD9 CETN1 TRNP1 WDR3 PHACTR2 NCSTN PLAC1 OSBPL2 DAO DYNLT2B PIERCE1 NMUR1 CLHC1 KHDRBS3 GK2 LY9 LIPF TADA3 PLEKHS1 POTEA SEMA3A ZC3H6 DCAF12L2 CTSS PDIK1L TERF2IP SNX6 NR5A2 DTWD2 ALLC LY6G6C IL20 TRIM55 TRPM1 EHMT2 EFCAB8 CTPS2 TTL WDR47 COPA DNASE1 KANSL3 RABEP2 PCOLCE IK OR4K1 INHBB MGAM FKBP15 FSCN1 METTL4 CCDC66 ANXA7 SVOP DPT ELOB CPTP WBP1L OR4K13 ALAD DDX27 RORA ST6GAL1 DLG2 GPR68 ANK1 LANCL2 FAM222A GRSF1 BAAT PANK1 MUC15 ZNF248 FRAT1 GRM4 PPP2R3A C18orf32 MSR1 MKNK1 TMEM184A SLC35H1 TUBA4A SYTL2 OSTM1 PRSS33 IPO8 ADGRL4 TAX1BP1 PWP2 GADD45GIP1 ACTN2 APOBEC1 SLIT1 SYAP1 NIBAN3 SLF1 KRT28 TEAD1 STMN2 PPP1R26 FBXO2 APAF1 ERBB4 F2R OTX1 ELOVL4 SERPINB2 DAND5 LIFR ERFE CTSK SLC20A2 CNTNAP5 PHF14 PDE5A PTGR1 GRIP2 MKRN2 SCG5 KIF14 LCK ATP1B3 MLEC SGTB KRT35 MYBPHL NAB1 CDK20 GLP1R AURKC FZD1 CRTC3 TMEM131 DDX4 ARHGAP11A DLEU7 SLC26A4 TRAFD1 NBN ADAT3 TEP1 ZNF83 ZNF614 SYNJ1 ZHX1 VIL1 DOCK4 TNFRSF12A KCNJ8 ATXN7L1 IMPG1 ZDHHC16 PPP1R2 SLC34A2 HGSNAT SLC24A4 TRIM45 CEP104 SLC5A9 UAP1 KRTAP10-3 XPR1 PARS2 PSMD2 ZNF280A ITPRIP ACAD10 JKAMP FAM20B VPREB1 ZNF436 CENPK PRPF38B PLXNA2 STUB1 PDGFC OR4K14 CHD1 UBIAD1 ACAP3 DNAJC5B COMMD2 LTBP4 IDNK LTK FBXO6 MUC16 COX6A2 ANKRD2 PEX3 KAZN SHH SIM2 ZNF12 SH3TC2 ART1 ACTR1B EHBP1 PGBD4 TXLNB L3MBTL4 BPNT1 ADAMTS6 GNG12 MAFB RBBP9 ETV1 CAPN9 AP1S2 LAMP1 AS3MT NUP98 HMX3 SLC4A3 SUFU JAKMIP2 PPWD1 DRD5 RGS13 CEL PPA1 NWD1 TMEM94 TNRC6A SULT1C4 CAPN5 DCAF17 AQR MS4A4A FAM111A YARS1 FOS TRIB1 TMEM202 AQP10 HPCA OR10P1 MTRF1L
Column: gbb0013-0663-SD5.xls-S6_gC_genes_minP_score_0_05-Gene_Symbol
Caption: Results of gene-based analyses

Genes (539): MUC13 SPOCK3 TEX19 DMAC2L MYBPHL CAPN5 MAPKAPK3 PCSK6 MTHFD2 TTC36 PSPC1 H1-0 CCDC30 INKA1 SMPDL3A PRKAR1A B3GLCT UBA7 SHISA3 AGTPBP1 PWWP3B SNX19 EPN2 KCND3 NFIB MEIS2 ZNF609 FRAS1 DISP1 AVPR1B KRT7 ARL13A KIFAP3 SGK1 CEP85 NDRG4 KATNB1 BSN HELT NALF1 CASS4 ELAPOR1 IL1RAPL2 PPT2 SLIT3 AGXT CEP170 ADARB2 KNCN SHROOM4 COL6A3 TYW2 NFIL3 UBE2D4 NAPA ZNF273 RBM19 COL14A1 GPATCH3 SLIT1 ANO4 FAM20A RFXAP TMEM65 TRHDE NPAS3 SP100 CREBL2 LHX5 NPPB NT5DC3 PAGE1 DHRS2 ZMIZ1 NRG1 VAMP5 ZNF608 CBLL1 CETN2 ECM2 SYT6 RGS3 CPNE8 SFMBT2 LEF1 SFN DEXI RBMS2 SLC2A14 RIPOR2 FABP7 OR9K2 CIROZ RACGAP1 VN1R2 HK1 UTP25 SPRYD3 ING3 RNF157 MTHFD1L NDUFS4 GLB1L2 ANKRD50 PABPC3 CYP19A1 BTBD6 ATXN7L2 CNTNAP2 LPP UCKL1 CLCN6 SPRYD4 ZNF282 ATL2 C6orf120 NKX2-5 TMEM50B C6orf62 VRTN TNFSF9 CGN BBX UBE2K NKX6-2 ABL2 HOATZ BRD3 SLC25A21 RIN2 AKT3 SLC18A3 DCP1B PPP3R2 HGFAC KIFC3 ERG28 SNTN CYP24A1 TFF3 ETV1 CRKL UST TNS1 JMJD1C NUDC BRD7 TRIP6 MTSS1 MAPK8 CZIB REPS2 NCALD NPPA TRMT10B KCNIP4 TMEM89 STAG1 PATJ TAF3 RIMS4 ZDHHC18 ZDHHC14 DCHS1 NTNG2 MAB21L4 ALOX15B MYT1 LPO ZDHHC20 PIGV ATXN10 BPGM ZNF652 TTLL7 COL3A1 MICA C17orf67 PLEKHA5 VAMP3 DSEL RASSF2 KRT5 PCCB NEK6 PHB1 FOLR3 ZNF835 TIMP3 ZGRF1 DMBT1 SF3B4 MRM2 CCND2 CRHR2 THSD4 GPN2 U2AF1 KIF1A SMIM21 DCSTAMP MCM10 TAF1B PCOLCE2 NSDHL NDUFB9 RNF150 C3orf70 S100A8 FAM13A SLC30A4 HYI BRF1 OR5M9 CCDC43 AMIGO3 PSORS1C2 CYP4B1 ARID1A PSORS1C1 DGKE N4BP2L1 SYNDIG1L ADGRG7 CTNNA2 LARP7 SORT1 AQP6 ITGAE CGNL1 OR8J3 ACOT13 BRCA2 FBLN1 LTBP2 ATP8A2 CLEC16A GLS2 DMBX1 STYK1 BLCAP SPACA9 TRMT6 MPO OR13H1 CELSR3 KLHL22 TMEM263 ZNF302 ALOX5AP ABCC8 GRHL1 TDP2 FAM20B B3GAT1 EIF5A2 TSPAN9 DGKB FAM171A1 ADAM8 ACHE EXO1 GMCL1 EXOSC9 BMP1 CABCOCO1 CELA3A TMEM245 PTPRD CDH1 PEX7 MICU1 SPINK5 GCHFR FRMD4A AKAP13 BLVRB IFT46 HMGA2 KNG1 DPP10 VGLL4 ADGRB2 UFSP1 ACOX3 SLC12A9 NDNF BMF MSL2 GMFG PEX2 HAPLN1 SCAF8 EGFR CACNA1D NCK1 SZT2 KIAA2013 PPP2R3C C1orf87 BDNF PRR5L MTMR11 IFT57 TMEM239 SDCCAG8 IFT54 CCDC3 APEH TXNDC11 TSPAN12 ARMC8 ACSBG2 C1orf56 SYPL2 UBR3 NFAT5 ARHGAP22 RAP1GAP KCMF1 CHRNA7 BAZ1A PDS5B NARF BCL9 CALU SNRNP27 PSMA5 AFF1 KDF1 GVQW3 ZNF292 PRCP NID2 MEIOC PPP4C ATP8A1 MED8 SCIN PTCHD1 ZNF185 ALLC AMPH RND1 KIAA0319 LMO3 XIRP1 CDH12 PHYHIPL BCL2 BNIPL HSPG2 CCHCR1 CUL4A MST1 MEGF11 ARCN1 SP140L LHFPL4 GSN HADH GRIN2D CARD10 SLC30A8 ALDOA KCTD16 NRBF2 CA4 SQSTM1 CLMN KRT78 TATDN1 SULT1C4 RPL22L1 RNF123 SLC39A6 FAM185A ADAM19 GCNT2 TANGO6 LRRC30 EHHADH IGF1R RFNG MIDEAS DEFB129 NQO1 GJB7 GALNT10 AK5 CISH PHF10 CTXN3 LRP8 CPT2 NAA16 LAMB3 RORA KMT2A FAM177A1 COL4A4 MOCOS AFMID GPR153 ERH DMAC2 IP6K1 ITSN1 CCDC102B OTOG SMIM43 SUSD2 ELP2 PDE4B NME9 TTLL5 TFG YIPF5 KCNA2 MICU2 PRUNE1 PCED1B AHNAK GPS1 PIK3C2A KCNJ1 ST3GAL1 VAV2 IRX3 GRK4 FSHR JADE1 SORBS1 SGSM2 CENPM GCAT AEBP2 PER3 SLC2A2 NID1 KCNH7 METTL5 CTNNBIP1 SLC39A9 TMEM25 DZIP1L UTS2R C3orf62 SLC2A12 DOCK3 RPS13 SOX17 CCDC27 L2HGDH MAGOH OR5T3 SERPINA5 ERC1 TLE1 TSC1 SLC24A4 RYR2 GRXCR1 LZTS2 SOS2 USP10 OR5M3 PIMREG CDHR4 TLR7 TCP11L2 DNAJC17 SPSB4 TNNI1 KPTN GFRA1 SLC35G2 BRINP1 RAI14 PRSS37 ZNF683 TPD52 FABP6 PHLDB1 LOC441239 MYBPC1 DISC1 ABR NNAT CLSTN2 TRAIP GMPPB RASA3 MCM8 OGFOD3 GGH PLG NR0B2 ITK RBPMS2 CNIH3 SLC8A2 MCUR1 PROK2 GOLT1A C15orf62 ZNF677 IGFBP6 VCPKMT MRPS28 SDC3 SRRT HEXD CHRNA9 CYP26B1 TMEM147 HHLA2 RNF139 SYTL4 EIF4E SEPHS1 GPC5 PURG NCMAP GALNT3 ELF5 LRRC8D TOR3A RAP1A KLF5 PRND BCAT1 CYBC1 SH2D4A REG3G EPS8L3 SLC4A5 DIRAS2 BTG4
Column: gbb0013-0663-SD5.xls-S7_gF_841_replicated_genes-Ensembl_54_Gene_ID
Caption: Results of gene-based analyses

Genes (537): KPTN BRF1 VAMP5 MCM8 GFRA1 VAV2 ZNF608 PHB1 AFMID PRUNE1 AHNAK N4BP2L1 TSPAN12 PEX2 MYT1 GALNT10 ACSBG2 ANO4 KCNA2 GCNT2 IL1RAPL2 TTLL5 DMAC2L DMBT1 NCALD SF3B4 AMPH ZNF488 RYR2 SLC4A5 RNF150 SGSM2 KATNB1 BSN PSPC1 SFMBT2 EIF5A2 KDF1 SMIM43 AEBP2 AVPR1B SYNDIG1L ETV1 DNAJC17 SCARF2 HGFAC ADGRB2 REG3G PPP4C IKBKE HMGA2 NPPB NUDC IFT46 SHROOM4 KCNIP4 SOX17 KCNJ1 PIK3C2A C1orf87 BLCAP ZNF683 SDC3 ELAPOR1 NID1 CETN2 VN1R2 NCMAP SLC8A2 THSD4 NRG1 FRAS1 ATP8A1 JMJD1C JADE1 STYK1 DNAH14 ATXN7L2 CALU SFN PCOLCE2 L2HGDH MEGF11 AKT3 KIAA2013 NDNF TTC36 HADH GPATCH3 PDS5B NFIB B3GLCT NTNG2 TMEM263 NFAT5 CIROZ HSBP1 B3GAT1 UBE2K CASS4 PIGV ITGAE BCL9 TRAIP NPAS3 NDUFS4 TMEM65 C6orf120 DGKB TRHDE CELA3A TRMT10B UBA7 LPO DHRS2 LHX5 CTNNA2 TRMT6 SNTN THTPA ZNF677 SLC26A6 SLC2A12 RORA NSDHL MAB21L4 MRM2 DPP10 IGFBP6 SGK1 IFT57 SEPHS1 H1-0 PCED1B GLB1L2 CCDC27 GLS2 CRHR2 LPP MCUR1 ZDHHC18 ZNF273 RIPOR2 ST3GAL1 PMS2 SYPL2 GSN CPPED1 CGNL1 DSEL UBE2D4 MYBPC1 CACNA1D CGN TANGO6 SH2D4A BTBD6 PRKAR1A GPX1 EIF4E PLEKHA5 LRRC8D BDNF NKX6-2 CPNE8 BCL2 ATP8A2 SNRNP27 SMIM21 ERG28 MTSS1 TNS1 ITSN1 HHLA2 GTF2I PURG NPPA HSPG2 RAI14 GRK4 KRT78 C15orf62 TNNI1 CCDC43 FBLN1 ARHGAP22 RIMS4 CZIB ZNF835 PPP3R2 PDE4B ACHE CUL4A OR5M9 ELF5 SYT6 TNFSF9 LARP7 CHRNA9 NID2 RNF123 NALF1 SLC2A14 SLC12A9 PER3 APEH SP100 PLG RFXAP REPS2 MTMR11 SHISA3 PRCP OR8J3 EXO1 CPT2 SQSTM1 C20orf141 EXOSC9 SOS2 KIFC3 GRHL1 ZGRF1 SORT1 GCAT CENPM FSHR BPGM OR9K2 CISH UCKL1 RAP1A BBX FAM177A1 ALDOA PTPRD KCTD16 LEF1 OR5T3 VCPKMT DMBX1 MTHFD1L CEP85 ADARB2 HELT U2AF1 FAM171A1 GGH SCAF8 MICU2 RIN2 PPP2R3C PWWP3B PRKDC CTNNBIP1 NR0B2 DZIP1L TMEM89 PAGE1 TRIP6 C3orf70 STAG1 NKX2-5 SPSB4 KCNH7 FAM185A GRXCR1 DMAC2 GMPPB ELP2 KNG1 LZTS2 TIMP3 CYP24A1 TATDN1 MED8 ANKRD50 RNF157 BMF CYP26B1 ABCC8 ALOX5AP LRP8 KNCN MAGOH LRRC30 PRND C17orf67 ZMIZ1 CYP4B1 CLMN SNX19 GMCL2 RFNG MAPK8 DEFB129 SPRYD3 PEX7 FAM20A ZNF652 GOLT1A MUC13 CBLL1 GPN2 TAF1B TLR7 DCSTAMP PHLDB1 INKA1 PCSK6 HYI KCND3 SLC30A4 EHHADH GCHFR AMY2B SLC18A3 ARCN1 NDUFB9 CTXN3 ETV5 AKAP13 NRBF2 LHFPL4 OR5M3 TDP2 UST HOATZ ZNF282 PIMREG ACOX3 RPL22L1 SUSD2 KIFAP3 IRX3 CLCN6 SORBS1 C6orf62 FAM20B KRT7 MIDEAS CRKL ING3 GMFG HAPLN1 DIRAS2 NCK1 AQP6 SRRT RASSF2 UFSP1 TMEM25 ECM2 CDHR4 CNIH3 SZT2 PROK2 ARID1A GPC5 TCP11L2 KMT2A ZNF185 SLC25A21 CNTNAP2 PHF10 DCHS1 CARD10 TSPAN9 CCDC102B RBPMS2 IP6K1 LTBP2 PTCHD1 COL3A1 COL4A4 ARMC8 AGTPBP1 KLHL22 TMEM50B FAM13A MSL2 MAPKAPK3 SLC39A6 SPINK5 SLC39A9 ZNF609 BAZ1A SLIT1 RND1 TMEM245 DISC1 DOCK3 SERPINA5 ABL2 BRCA2 SLC2A2 NNAT DCP1B TMEM147 GALNT3 RNF139 NARF BLVRB BCAT1 CLSTN2 PHYHIPL CA4 FABP7 BTG4 PABPC3 GPR153 MYBPHL RBM19 IFT54 CYP19A1 KIAA0319 FABP6 SDCCAG8 NAPA ERH N4BP2L2 RAP1GAP GJB7 SLC24A4 CABCOCO1 TSC1 HEXD COL14A1 C3orf62 NDRG4 FOLR3 MTHFD2 AFF1 LMO3 CLEC16A ACOT13 ZDHHC14 SLC30A8 MEIS2 UTP25 NQO1 VAMP3 EPS8L3 BRD3 ADGRG7 NME9 S100A8 NEK6 C1orf56 MOCOS ITK MPO TAF3 CYBC1 OR13H1 NT5DC3 IGF1R XIRP1 GRIN2D TXNDC11 RGS3 FRMD4A PATJ TTLL7 VRTN ABR SYTL4 KLF5 NFIL3 SCIN UBR3 TFG KIF1A NAA16 CREBL2 HK1 RASA3 AMIGO3 ZNF302 ALOX15B ADAM8 CHRNA7 ZNF292 GPS1 DGKE FRRS1L SPRYD4 ALLC METTL5 MST1 EGFR MRPS28 KCMF1 BMP1 TLE1 ATL2 BNIPL CDH1 RASSF5 TOR3A DISP1 TYW2 CAPN5 ARL13A SULT1C4 OTOG ZDHHC20 AK5 ERC1 COL6A3 MCM10 PCCB SPOCK3 SP140L ATXN10 PSMA5 SLC35G2 VGLL4 TFF3 ADAM19 USP10 TPD52 AGXT LAMB3 YIPF5 CCDC3 OGFOD3 MICU1 CDH12 SLIT3 KRT5 UTS2R CCND2 SPACA9 CEP170 EPN2 SMPDL3A
Column: gbb0013-0663-SD5.xls-S7_gF_841_replicated_genes-Gene_Symbol_Ensembl_54
Caption: Results of gene-based analyses

Genes (551): PIK3C2A FAM187B CACNG3 SLC7A10 TSPAN9 HCFC1R1 SPATA31D1 AVPR1B NRG1 LILRB3 ATP2B2 ZBBX POLE3 TTLL3 PRKCQ CST4 NMUR1 C2CD4C UAP1 HEPACAM2 FOS STAC GSDMA IL20 CEACAM3 VRK3 FBXO6 SLC39A9 LHFPL3 TMEM38A MCF2L2 MED13L ZNF83 ATXN7L1 SYNJ1 CAB39L CYP2E1 CIDEC PPP1R9B CSRNP3 MME CYP4F2 TRIM23 FPR1 RHBDL1 IFNGR2 SERPINB2 CST1 SPATA31D3 ZC3H6 DCUN1D2 LANCL2 G2E3 MPRIP SBNO2 CTDSP1 SLC7A5 GIPC3 ERBB4 PEBP4 GRAMD1B PLEKHS1 ITM2C VENTX ZNF608 GABRD ZNF677 SLIT2 PEA15 FAXDC2 NEU4 ERC1 TNFRSF12A FRAS1 WNT2B FHIT ALAD KRTAP13-2 IL12B KRTAP27-1 NLN CCDC12 TCERG1L JMJD8 FPR2 IDNK HEXIM2 CRTC3 RPE65 ATP8A1 OTOGL UBE2T UGT1A6 ZNF862 NYAP2 PLXNA2 PPARD ADAMTS17 ANK3 SYTL2 NCSTN GXYLT2 ADCY5 CERS2 ANK2 GRIP1 POU3F1 ABR SLC34A2 CLIC5 CCDC175 ATXN2 FKBP15 IL31RA LRRTM4 ARHGAP6 OR4K14 HS3ST2 UROC1 CTTN LIX1 GPM6A ORMDL3 MTAP ZMIZ1 HIPK2 KRT20 LRRC4B ANK1 RBBP9 FSTL4 FAM111A SNX18 GSDMB TMPRSS15 NOA1 RUFY3 SHISA3 MYO1D PEX19 CADM2 DCAF8 RECK COPA GREB1 NLRP12 DISP1 ITSN1 ASB5 RPUSD3 RNPEP MMP25 F2R PDGFC MRPL35 VWA7 MTOR PGR F10 MALT1 GNG12 GRIP2 ZNF491 SLC6A6 MUC15 CST2 ADARB2 REEP1 SKIC8 SLC4A10 BBS9 SLIT1 SIM2 SAMD9L BBS10 LDB3 ALCAM MED4 BSPRY GPR50 KRT15 LY6G6F POLR1A CCDC69 RBBP5 GATA2 ST7 JKAMP STMN2 CD93 ART1 SLCO1B3 HDHD3 OR51D1 L3HYPDH GSDME PAX9 DNASE1 PARVB CASQ1 SSPN EPB41 FAM110D ERH THSD7A APOBEC1 VIL1 MN1 TRPV4 ANKRD11 OR4L1 SSX2IP GLT6D1 LRRC19 SMIM7 SNAPC3 DNMBP CNR1 MKNK1 RGS17 KLHL36 PHACTR2 LRRC30 VPS50 HEXIM1 TTC39B PNRC2 TBC1D10A HDAC4 CCNG1 CAPN6 EFCAB8 SEMA3A CLEC3A TMEM239 SLF1 L3MBTL4 CCDC43 WWC3 ARHGEF1 GPR135 AGPAT1 WDPCP LILRB2 OR8H2 CERS3 ERICH6B GRSF1 MYO1E MUC6 TLCD5 MCF2L SCN3B VPS4B ARHGEF12 ANXA7 COMT FAM78B ST7L MOB3C EXT1 ILKAP SMARCA4 FTO DRD5 AHRR PTCD3 ADCY8 SLC26A4 RPS13 UBLCP1 SCFD1 ZNF440 CLSTN2 DROSHA INPP5A KRT27 TSPAN5 CLIC1 CCDC89 WDR90 DNAH7 ZNF473 C6orf118 SH2B3 CHST13 RNF150 BLVRB MSH5 TNFRSF8 RHOC GOLPH3L TEP1 TEAD1 SHISA6 IMPG1 PRDM5 CAPN5 ZNF664 DLG2 ZNF254 OR51E1 CCT6B SLC6A11 LRTM1 CNOT4 HK2 BICDL2 DNAJC28 SERPINB5 STUB1 MAGI1 ZAP70 NIN TNS3 ANKRD27 MOB1B STC2 HACE1 DBF4B IMMT WWC1 ANXA9 TNFRSF10B ST8SIA6 FAM222A ASXL2 SLC31A2 LLGL2 NKX6-2 PMM2 MYO7A ASB10 RHOT2 PTHLH OPN4 SLC6A5 NBAS ITGAM KRT19 FBXO2 MAPRE1 ZNF383 SSBP2 PSIP1 MORN3 KRTAP26-1 PPP2R2C EHMT2 EPHB1 AGL EPCIP PTPN13 GPX4 DDAH2 PJA2 ZNF284 ALPL CSF3 EPB41L4B PAG1 LRRC32 MPP3 POLR2B DNAJC5B LIN28A ST6GAL1 CNTNAP5 ATP13A4 FBXO44 FLVCR2 DDX6 TMEM132B TSPEAR TMCC2 SLC35H1 ZIC4 CEP43 PLCG2 UBQLN1 KRTAP10-2 ZDHHC17 KRT12 DUSP16 KMT2A KHDRBS3 C1orf162 PLAC8 ACSL1 SLC22A5 CHIA MPIG6B STXBP6 ACBD4 ERFE COL27A1 ALLC COG2 CMTM8 STOX2 VRTN UBTD1 OR52B6 ACAA1 CLPTM1 BMPR1B KRT28 TPO CAPN9 SLC24A4 ZIC1 LRRC7 CLDN8 DYNC1I1 TCP11 MUC16 LCK PCNX2 KRT10 RPS14 USP12 THOC6 HMSD ITM2A RORA GABRG1 KIAA1671 SPNS1 LAT COL9A1 LRP1B UGT2B10 DSTYK SLC2A14 OR5F1 IFNW1 DNAH5 WDR47 RPTOR LRRN3 CAPZA1 RBMX DPT MRTFB PLXND1 TTC5 FBXO27 NAV2 ANAPC4 IL1RAPL1 IFT70B ATP1B3 NHLH1 TMEM50B ZNF155 CCNH VPS13D NR5A2 GPATCH3 TRPM1 CCT5 PTDSS1 MOV10 TRIM6 RAB8A SLC4A3 CCBE1 GOLM1 STOM PLAC1 B3GNT6 FHDC1 RABEP2 FSTL5 LSR RAC2 RGS9 SIGLEC16 MEIOC TNRC6A TGFA SETDB1 SCFD2 SMIM8 ARHGEF10 FER SYNJ2 KRTAP10-3 NR0B2 TIMM17A COL24A1 CPAMD8 RUVBL1 TRAPPC10 SV2B ANKRD2 SLC22A4 DOCK4 SNX6 ARHGAP28 IMMP2L ICA1 SLC9D1 LY6G6C LHFPL4 C16orf90 C6orf163 OOSP2 NUP98 KIF12 EYA1 EML2 PANK1 OR4K13 MAP2 LIPF FAM135B ATP2A1 KDM4C PLD1 FBXL7 LAMB1 SSR1 KCNE1 CORO1C MAP3K20 PDIK1L XYLT1 KIAA1217 HTR4 COG3 GGTLC1 CD19 TRPV2 WSCD1 SRSF10 CNTN4 DSCAM ZNF830 EPHB2 LRRC75A ZNF880 OSBPL8 ATP6V0E2 PDIA5 NFYB NFASC CLEC17A AGPS ZBTB12 ADTRP
Column: gbb0013-0663-SD5.xls-S8_gC_920_replicated_genes-Ensembl_54_Gene_ID
Caption: Results of gene-based analyses

Genes (552): PLXND1 MUC6 SIGLEC14 HIPK2 STOM SLC4A3 CSF3 PDIK1L RBMX AGPS IL1RAPL1 MRPL35 L3HYPDH COG2 DUSP16 TSPAN5 CHST13 BICDL2 LSR JKAMP LCK NOA1 SERPINB2 ADCY5 ST7L CERS2 NFYB SERPINB5 UHRF1 GLT6D1 ADCY8 SSR1 WDPCP NCSTN AHRR PIEZO2 NR0B2 SEMA3A BMPR1B SYNJ2 OR4L1 AGL ZNF664 TSPAN9 TMEM200B GNG12 TRAPPC10 LAT SLC34A2 FAM187B SYTL2 PLD1 LY6G6C HS3ST2 PEA15 FAM110D ALLC VRK3 CLSTN2 UROC1 LAMB1 KRT10 GPR135 CCNH ARHGAP6 IDNK PTCD3 ATXN2 PAG1 SNAPC3 FER KIAA1217 FSTL4 DNASE1 DCAF8 PLCG2 PLAC8 SBNO2 OR4K13 CAB39L NIN RUFY3 GRIP2 CCT5 SCFD1 MOB1B BBS10 TNRC6A RGS9 CRTC3 CCDC43 SLC4A10 GSDMA LRRC19 ADARB2 DNMBP MALT1 RABEP2 NUP98 CIDEC IK FOS MPP3 ANK3 ZNF225 UGT2B10 TEP1 MPIG6B TRPV4 MAPRE1 ARHGEF12 STOX2 RHEX ZC3H6 LILRA6 ATP1B3 CAPZA1 HEXIM2 GPM6A TRNP1 CLEC3A RBBP5 MOB3C MYO1E EPB41L4B KRTAP13-2 GRIP1 CST1 PPP1R9B GRAMD1B TNS3 IFNGR2 ACBD4 GSDMB CCDC12 L3MBTL4 FBXL7 PRDM5 C20orf141 APOC4 GABRD LILRB2 ZNF383 KDM4C OSBPL8 ERFE PPP2R2C VPS50 LDB3 POLR2B RUVBL1 DPT PJA2 CYP2E1 GGTLC1 TGFA HTR4 MORN3 DNAH5 STC2 UBTD1 KRT20 G2E3 SCN3B EPB41 ADTRP CNTNAP5 UBQLN1 OR8U3 PPARD PTDSS1 EPHB1 GXYLT2 NMUR1 HDAC4 WWC1 LRRN3 COPA ALCAM IMPG1 EML2 ILKAP THOC6 KIAA1210 ERBB4 LRRTM4 AVPR1B ALAD POLE3 LRRC75A ITM2C ZNF83 TMEM38A SV2B SIM2 COL27A1 ICA1 VPS4B IL20 VIL1 OR52B6 EYA1 MUC16 UBLCP1 REEP1 CLIC5 CNOT4 WSCD1 ANXA9 TTC39B UAP1 ANKRD11 DRD5 OOSP2 ITGAM LRTM1 GOLM1 SLC22A5 THSD7A CASQ1 ZNF830 MUC15 MRTFB NLRP12 EPHB2 MTOR ERH ZDHHC17 DNAJC28 SLC9D1 SLC22A4 MGAM SLF1 WWC3 ADAMTS17 ZNF608 CCT6B TIMM17A GABRG1 KRT19 ABR LIX1 SSBP2 ZAP70 MN1 IFNW1 FBXO2 TRIM6 STMN2 IL31RA FSTL5 LHFPL3 COL24A1 MAP2 MTAP OR51D1 ANKRD2 USP12 DBF4B LHFPL4 SHISA3 RORA GOLPH3L OR51E1 EPCIP SRSF10 LIPF SLC24A4 NLN ARHGAP28 TSPEAR HDHD3 SLC7A5 KRTAP10-2 NAV2 SLCO1B3 CD19 XYLT1 ATXN7L1 FAM78B SLC7A10 KCNE1 SLC35H1 FAM135B LANCL2 PNRC2 RNF150 RAB8A FBXO44 ASB5 MYO7A PRKCQ UBE2T APOBEC1 MECOM PAX9 TRPV2 TEAD1 HACE1 NR5A2 CCNG1 DYNC1I1 CAPN6 INPP5A CCDC175 TTC5 SCFD2 FAM111A LRRC32 DISP1 DOCK4 CTDSP1 COG3 PIK3C2A NRG1 EXT1 DSTYK LY6G6D GPX4 KIF12 SIGLEC16 ANK1 GATA2 PLXNA2 CEACAM3 SNURF SLC39A9 CSRNP3 LILRB3 SLC31A2 KRT28 IMMT ZNF440 SLIT2 ORMDL3 KLHL36 APOC2 PWP2 GSDME SMIM8 CERS3 VENTX DSCAM TCP11 FLVCR2 SPNS1 PGR TMPRSS15 SNX18 ZIC1 TRIM23 CACNG3 ATP2A1 LRP1B SH2B3 FBXO6 HEXIM1 SLC6A11 SKIC8 VWA7 SYNJ1 STXBP6 POU3F1 TMCC2 PLAC1 TCERG1L ANXA7 ZNF254 KRTAP10-3 FHIT FPR1 NKX6-2 CCBE1 MED4 TLCD5 CMTM8 GIPC3 LIN28A ARHGEF10 HMSD DROSHA PHACTR2 RGS17 RECK C1orf162 ATP2B2 POLR1A SNX6 LRRC4B STAC WDR90 SSX2IP NEU4 KRT27 PANK1 FTO SMARCA4 C2CD4C OTOGL OR4K14 CCDC69 MMP25 SLIT1 TPO SLC6A6 EFCAB8 RNPEP WNT2B KRT15 FAXDC2 LLGL2 KRTAP27-1 PSIP1 ART1 COL9A1 NBAS ITM2A COMT HCFC1R1 RPS14 ATP8A1 GRSF1 ANK2 BBS9 F2R CHIA ARPC4 ZNF862 PMM2 RHOC SAMD9L GPATCH3 MCF2L2 DLG2 TNFRSF12A ZNF224 LRRC7 IMMP2L CD93 TNFRSF8 FAM174C MPRIP TBC1D10A PDGFC ZNF677 KRT12 MCF2L F10 SLC6A5 ERC1 HEPACAM2 CYP4F2 ATP13A4 FBXO27 PCNX2 MYO1D BLVRB CAPN5 C6orf163 C6orf118 ZNF284 PARVB IL12B PDIA5 KAZN VRTN KMT2A CCDC89 CST2 CNTN4 ATP6V0E2 ZBBX ST8SIA6 TMEM132B ZIC4 MOV10 ZMIZ1 TMEM50B ZNF155 CLDN8 TRPM1 ITSN1 RPE65 RHBDL1 RAC2 ZNF491 CORO1C MKNK1 KHDRBS3 CLEC17A NHLH1 ASB10 UGT1A9 NFASC DNAJC5B CEP43 CTTN FAM222A TNFRSF10B DNAH7 SERPINB10 RBBP9 CNR1 BSPRY KRTAP26-1 ST6GAL1 ZNF473 SLC2A14 GPR50 PEX19 VPS13D ASXL2 SETDB1 FHDC1 ANKRD27 PTPN13 JMJD8 ST7 ALPL CST4 C16orf90 FKBP15 ANAPC4 CADM2 CAPN9 STUB1 SLC26A4 ACAA1 B3GNT6 CPAMD8 SMIM7 MED13L DCUN1D2 RHOT2 CLPTM1 EHMT2 FRAS1 FPR2 ACSL1 SSPN ARHGEF1 DRC11L OR5F1 DDX6 OPN4 PTHLH OR8H2 WDR47 LRRC30 PLEKHS1 MME RPUSD3
Column: gbb0013-0663-SD5.xls-S8_gC_920_replicated_genes-Gene_Symbol
Caption: Results of gene-based analyses

Genes (103): HELT ARCN1 HEXD PEX7 CELA3A AQP6 REPS2 AEBP2 C3orf62 MAGOH PSORS1C1 KRT78 LAMB3 MRPS28 AGTPBP1 TMEM89 BRF1 SLC39A6 MAPK8 DMBT1 DHRS2 CREBL2 B3GAT1 KLHL22 NCALD SLC18A3 MTHFD2 CTNNA2 CCDC43 RND1 HSPG2 CCHCR1 GRHL1 ADAM8 HADH XIRP1 CPT2 SUSD2 RPL22L1 EXOSC9 GGH NALF1 C3orf70 SLIT1 ETV1 TXNDC11 NT5DC3 SYPL2 UCKL1 LMO3 ZDHHC20 CAPN5 ALLC LRRC30 BSN PSORS1C2 IGF1R CZIB NR0B2 MAB21L4 KCNH7 SLC4A5 NAA16 FABP6 CRKL BLVRB UTS2R C17orf67 RACGAP1 BTBD6 PIGV CELSR3 BMP1 DGKE SLC30A8 EIF4E MYBPC1 PAGE1 IFT46 SMIM21 IRX3 RFXAP EHHADH CETN2 DMBX1 SP100 EIF5A2 NFIL3 SLIT3 PWWP3B MEIOC TLR7 TMEM239 ABCC8 PLEKHA5 CCND2 KCNA2 CBX4 AGXT MICU2 ATP8A2 TNFSF9 OGFOD3
Column: gbb0013-0663-SD5.xls-S9_gF_178_replicated_genes_str-Ensembl_54_Gene_ID
Caption: Results of gene-based analyses

Genes (105): MAGOH SMIM21 AGXT MAPK8 HEXD MTHFD2 MAB21L4 NAA16 BRF1 FABP6 CELA3A SYPL2 CPPED1 RPL22L1 DMBX1 SLC30A8 KLHL22 SP100 EXOSC9 NFIL3 RFXAP C3orf62 GRHL1 HSBP1 AGTPBP1 AQP6 BMP1 TLR7 REPS2 PLEKHA5 KCNA2 HELT CRKL SUSD2 PAGE1 TNFSF9 NR0B2 SLIT1 ATP8A2 NCALD LMO3 DHRS2 ETV1 SLC18A3 IGF1R C17orf67 DMBT1 HADH HSPG2 ADAM8 BSN GTF2I XIRP1 C20orf141 BLVRB UCKL1 DNAH14 IFT46 CPT2 CCND2 EIF5A2 PIGV B3GAT1 SCARF2 TMEM89 MRPS28 UTS2R SLIT3 ALLC CCDC43 GPX1 EHHADH CAPN5 CTNNA2 PWWP3B ARCN1 PEX7 MICU2 MYBPC1 CZIB IRX3 CBX4 CETN2 TXNDC11 NT5DC3 OGFOD3 RND1 SLC39A6 SLC4A5 LRRC30 THTPA EIF4E BTBD6 ZDHHC20 KRT78 GGH LAMB3 DGKE SLC26A6 CREBL2 KCNH7 AEBP2 NALF1 ABCC8 C3orf70
Column: gbb0013-0663-SD5.xls-S9_gF_178_replicated_genes_str-Gene_Symbol_Ensembl_54
Caption: Results of gene-based analyses

Genes (120): RHOC DYNC1I1 SNX18 SHISA3 B3GNT6 VPS50 PARVB CAPZA1 ARHGEF1 SBNO2 CNOT4 CYP4F2 CCDC43 FSTL5 SLC7A5 THOC6 KLHL36 PEBP4 MAGI1 RABEP2 TNFRSF12A MED4 SSR1 FPR1 USP12 CST4 HEPACAM2 MMP25 EYA1 TMEM38A SAMD9L AVPR1B IL20 HS3ST2 EML2 C16orf90 FBXO44 GPX4 KMT2A MEIOC ANXA7 LRRC4B CD93 NKX6-2 EPB41L4B ZIC4 SERPINB5 CAPN5 L3MBTL4 TCP11 CCNH TEP1 ACAA1 PNRC2 KRTAP10-3 CLEC17A IFNW1 CLPTM1 CAPN6 CCNG1 CCBE1 POLR2B ACBD4 ZIC1 HEXIM1 ZNF880 COPA ITSN1 OSBPL8 CADM2 GABRD LAMB1 CAPN9 CST1 HCFC1R1 LILRB3 PLAC8 PLXND1 SLC24A4 LRRN3 CTDSP1 NCSTN FBXO2 INPP5A LRRC30 NHLH1 FBXO6 TSPEAR FAM222A SLC34A2 ZNF830 MOV10 HEXIM2 SMIM7 ERICH6B ALLC NOA1 ADCY5 ATP8A1 SLC4A10 FTO RECK STXBP6 CCT6B NAV2 VPS4B KRTAP10-2 PTHLH SSPN ADTRP IL12B DDX6 BLVRB UAP1 TTC5 RPS14 SRSF10 DRD5 MUC6 BICDL2
Column: gbb0013-0663-SD5.xls-S10_gC_224_replicated_genes_str-Ensembl_54_Gene_ID
Caption: Results of gene-based analyses

Genes (122): KRTAP10-2 NHLH1 SLC34A2 SHISA3 CNOT4 MED4 IL20 PNRC2 SMIM7 INPP5A CTDSP1 OSBPL8 EPB41L4B CCBE1 RPS14 CAPN5 PLXND1 SAMD9L TTC5 APOC2 CAPN9 SSR1 PTHLH EML2 CLPTM1 TNFRSF12A KRTAP10-3 TSPEAR TEP1 RECK ZNF830 BICDL2 HEPACAM2 ZIC1 FPR1 MOV10 COPA CCT6B NOA1 USP12 HEXIM1 PARVB NCSTN TCP11 UHRF1 CCDC43 KMT2A SLC24A4 SRSF10 SERPINB5 VPS50 FTO C16orf90 CAPN6 LILRB3 ADTRP FBXO6 PLAC8 KLHL36 TRNP1 ACBD4 CAPZA1 CCNH SNX18 CD93 FAM222A LRRN3 HEXIM2 SBNO2 SLC4A10 CLEC17A RHEX NKX6-2 LRRC30 DYNC1I1 EYA1 APOC4 RABEP2 B3GNT6 DDX6 FBXO2 POLR2B HCFC1R1 IL12B CST1 LAMB1 FBXO44 LRRC4B TMEM38A ATP8A1 FSTL5 RHOC ACAA1 ARHGEF1 IK VPS4B ITSN1 GPX4 ALLC SLC7A5 SSPN L3MBTL4 MMP25 STXBP6 GABRD CYP4F2 HS3ST2 BLVRB ADCY5 IFNW1 ZIC4 THOC6 DRD5 CST4 MUC6 LILRA6 ANXA7 UAP1 NAV2 CADM2 AVPR1B CCNG1
Column: gbb0013-0663-SD5.xls-S10_gC_224_replicated_genes_str-Gene_Symbol_Ensembl_54
Caption: Results of gene-based analyses

Paper: PMC4261989 (part 2 of 3)
